Paper: PMC5598377
Source: Rummagene, which extracts columns of genes from supplementary tables. Genes are given as human symbols even where the study used another organism, and not in the table's order.

Column: main.nxml--Genes
Caption: was determined by real-time PCR as previously described [29]. Primers used are listed in **Table 1**  Primer sequence for real-time PCR analysesIL8IL6IL1BHO-1COX2TSLPSOD2ACTIN
Genes (7): IL1B, HMOX1, TSLP, IL6, SOD2, MT-CO2, CXCL8
